Paper: PMC12287303
Source: Rummagene, which extracts columns of genes from supplementary tables. Genes are given as human symbols even where the study used another organism, and not in the table's order.

Column: 41467_2025_61721_MOESM1_ESM.pdf-2-Nearest_gene
Genes (16): STC1, RAP1GAP, COMMD10, SLC7A2, TFPI, CDH7, ARG1, TMEM232, ATG5, ATP8A2, TPCN2, FBXL14, DTNBP1, SPP1, ADARB2, PALLD

Column: 41467_2025_61721_MOESM1_ESM.pdf-3-cis-eQTLGen_phase_I
Genes (18): HLA-DQA2, C4A, C4B, MSH5, AGER, HLA-DQA1, HLA-DQB1, CYP21A2, KIF27, GKAP1, HLA-DRB5, RMI1, HLA-DQB2, HLA-DRB1, IDNK, TNXB, RNF5, ATF6B

Column: 41467_2025_61721_MOESM1_ESM.pdf-3-pQTL
Genes (10): MICB, HERC5, MICA, SH3GL3, TNXB, CCL19, CDSN, METTL2B, RACGAP1, HLA-DRA

Column: 41467_2025_61721_MOESM1_ESM.pdf-4-HORMAD2
Genes (5): NR4A3, HLA-DRB1, PDE4B, VMP1, NOVA1

Column: 41467_2025_61721_MOESM1_ESM.pdf-4-MTMR3
Genes (14): SF3A1, YPEL2, INVS, LEPROT, ERP44, HEATR6, DUSP18, TUBD1, RNFT1, CASTOR1, LEPR, ASCC2, NEFH, THOC5

Column: 41467_2025_61721_MOESM1_ESM.pdf-4-no
Genes (6): HLA-DRA, METTL2B, CDSN, MICB, TNXB, SH3GL3

Column: 41467_2025_61721_MOESM1_ESM.pdf-5-HORMAD2
Genes (6): MCPH1, HLA-DQB1, TBCK, CADM2, RAPGEF6, LRP1B

Column: 41467_2025_61721_MOESM1_ESM.pdf-5-MTMR3
Genes (15): SLC22A4, RAPGEF6, LYRM7, SLC22A5, CDC42SE2, SEC14L3, SF3A1, CASTOR1, DUSP18, TBCK, ASCC2, ACSL6, THOC5, HINT1, NEFH

Column: 41467_2025_61721_MOESM1_ESM.pdf-6-MTMR3
Genes (6): CASTOR1, SF3A1, THOC5, NEFH, DUSP18, ASCC2

Column: 41467_2025_61721_MOESM3_ESM.xlsx-Supplementary_Data_4-Unnamed_2
Genes (94): LRP1B, LEPR, HLA-DRB1, CABP7, LEPROT, DUSP18, SLC22A5, DHX40, ERP44, HLA-DQA1, C4A, TBC1D10A, RAPGEF6, RNF5, BTNL2, RMI1, CADM2, C4B, QNG1, ASCC2, FNIP1, UQCR10, RPS6KB1, MICA, CSF2, NIPSNAP1, YPEL2, SF3A1, STX17, PBX2, PAPOLG, AGER, HINT1, SEC14L3, GIMD1, AIMP1, PTRH2, HLA-DOB, RFPL1, HNRNPK, NR4A3, NOVA1, CASTOR1, IL3, REL, RNFT1, MCPH1, GKAP1, TPBG, MSH5, NOTCH4, GPSM3, CDSN, MEIKIN, OSM, LIF, TSBP1, PSMB8, HEATR6, SLC22A4, HLA-DQB2, NF2, INVS, TNXB, PDE4B, CLTC, AGPAT5, HLA-A, HORMAD2, ACSL6, LYRM7, MICB, HLA-DRA, IBTK, VMP1, TUBD1, HLA-DRB5, NEFH, THOC5, DKK2, HLA-DQA2, CDC42SE2, TAP2, TBCK, HLA-DQB1, MTMR3, ANGPT2, KREMEN1, KIF27, ZNF521, BCL11A, ZMAT5, ATF6B, CYP21A2
